Paper: PMC11005421
Gene lists read by software from the paper's tables and supplementary files (Rummagene). Names were converted to human gene symbols, whatever the organism studied; row order is not kept.

Column: mbio.00499-24.nxml-TABLE_1-Symbola
Genes (14): SRSF1, CCT7, MCCC1, AHNAK, DVL3, FLNA, ACACA, TCP1, CCT8, SPECC1, TKFC, CCT3, CCT5, CCT4
